Paper: PMC5923262 (part 2 of 3)
Source: Rummagene, which extracts columns of genes from supplementary tables. Genes are given as human symbols even where the study used another organism, and not in the table's order.

Column: 41467_2018_4081_MOESM5_ESM.xlsx-Total_sites_in_MCF7-Unnamed_1
Caption: sites on 1127 proteins (different isoforms are not counted) in one experiment (Supplementary Data **3a**)  Supplementary Data 3
Genes (1290): A2ML1, A4GALT, AARS1, ABCA1, ABCA12, ABCA2, ABCA3, ABCA5, ABCA7, ABCB6, ABCC4, ABCG2, ABHD10, ABHD12, ABHD14A, ACE, ACE2, ACHE, ACKR3, ACP2, ACP3, ACVR1, ACVR2A, ADAM10, ADAM15, ADAM17, ADAM22, ADAM23, ADAM29, ADAM9, ADAMTS19, ADAMTS7, ADGRA2, ADGRA3, ADGRE2, ADGRF4, ADGRG1, ADGRG6, ADGRL1, ADGRL2, ADGRV1, ADORA1, ADPRM, ADRA2C, AGRN, ALCAM, ALG12, ALG9, AMIGO1, AMIGO2, AMIGO3, ANGPTL4, ANKRD17, ANO6, ANO9, ANPEP, ANTXR1, APCDD1, APLP1, APLP2, APMAP, APOD, APP, AQR, AREG, ARID1A, ARID1B, ARSB, ARSD, ARSK, ART4, ASAH1, ASIC1, ASPH, ASTN2, ATAD1, ATF6, ATF6B, ATG9A, ATP1B1, ATP1B3, ATP6AP1, ATP6V0A1, ATP6V0A2, ATP6V0E1, ATRAID, ATRN, ATRNL1, ATXN7, ATXN7L3, AZGP1, B3GALNT1, B3GNT2, B3GNT4, B3GNT5, B4GALNT1, B4GALNT4, B4GALT2, B4GALT3, B4GALT4, B4GALT5, B4GALT7, BACE1, BACE2, BAMBI, BAZ2A, BCAM, BMI1, BMP1, BMP7, BMP8B, BMPER, BMPR2, BOLA1, BPIFB1, BPNT2, BSCL2, BSG, BST2, BTD, BTN2A1, BTN2A2, C11orf24, C18orf54, C19orf38, C1GALT1C1, C1QTNF6, C1RL, C1orf159, C3, C6orf89, CA11, CA12, CABS1, CACHD1, CACNA1C, CACNA1H, CACNA2D1, CACNA2D2, CADM1, CADM4, CALCR, CALR, CALU, CANT1, CASD1, CCDC126, CCDC181, CCSER1, CD109, CD14, CD151, CD164, CD164L2, CD177, CD22, CD276, CD44, CD46, CD47, CD55, CD58, CD59, CD63, CD68, CD74, CD79B, CD82, CD83, CD9, CDC50A, CDC50B, CDC5L, CDH1, CDH11, CDH12, CDH13, CDH3, CDH5, CDKN2AIP, CDON, CDS2, CEACAM1, CEACAM19, CEACAM5, CEACAM6, CELF4, CELSR1, CELSR2, CELSR3, CEMIP, CEMIP2, CEP85, CERCAM, CERS2, CERS5, CERS6, CFB, CHPF, CHPF2, CHRNA5, CHST1, CHST10, CHST12, CHST14, CHST15, CHST7, CHSY1, CHSY3, CILP2, CIT, CLCA2, CLCN2, CLCN3, CLCN5, CLDN12, CLDND1, CLIC1, CLN3, CLN5, CLPTM1, CLPTM1L, CLSTN2, CLSTN3, CLU, CNNM1, CNNM2, CNNM3, CNNM4, CNOT2, CNPY3, CNTFR, COCH, COL12A1, COL18A1, COL1A1, COL21A1, COL2A1, COL4A5, COL5A1, COL6A1, COL6A2, COL6A6, COLEC12, COLGALT1, COX6A1, CP, CPD, CPE, CPM, CPQ, CREB3, CREB3L2, CREG1, CRELD1, CRELD2, CRIM1, CRLF1, CRTAP, CSF1, CSPG5, CTBS, CTRL, CTSA, CTSB, CTSC, CTSF, CTSH, CTSL, CTSV, CTSZ, CXCL16, DACH2, DAG1, DCBLD1, DCBLD2, DCLRE1A, DCP1B, DDX41, DECR2, DGCR2, DHODH, DIPK1A, DISP1, DLD, DLL1, DNAJB1, DNAJB11, DNASE1L1, DNASE2, DNER, DOCK8, DPAGT1, DPP3, DPP4, DPP7, DPY19L3, DPY19L4, DRC7, DRD1, DSC2, DSG2, DSPP, ECE1, EDA2R, EDEM1, EDEM3, EEF1A1, EEF1A2, EFCAB14, EFNA1, EFNA3, EFNA4, EFNA5, EFNB1, EFNB2, EFNB3, EFR3A, EGFR, EIF2AK3, EIF3F, ELAPOR1, ELAPOR2, ELAVL4, ELFN1, ELFN2, ELP2, EMB, EMC1, EMC10, EMID1, EML3, EML4, ENDOD1, ENPP1, ENPP4, ENPP5, ENPP6, ENTPD1, ENTPD2, ENTPD5, ENTPD7, ENTPD8, EOGT, EPAS1, EPB41L4A, EPCAM, EPHA1, EPHA2, EPHA3, EPHA4, EPHB2, EPHB3, EPHB4, EPS15L1, ERAP1, ERBB2, ERBB3, ERBB4, ERGIC2, ERGIC3, ERLEC1, ERLIN2, ERMP1, ERO1A, ERO1B, ERV3-1, ERVMER34-1, ESAM, EXT1, EXT2, EXTL2, EXTL3, F11R, F3, F5, FAM171A2, FAM171B, FAM174A, FAM20B, FAM20C, FAM217A, FAM234A, FAM234B, FARP1, FAS, FAT1, FAT4, FBLN1, FBN1, FEM1B, FGFR1, FGFR2, FGFR3, FGFR4, FGFRL1, FICD, FKBP10, FKBP14, FKBP7, FKBP9, FLRT3, FLT3, FN1, FNDC10, FOLR1, FOXJ3, FOXK2, FOXRED2, FRAS1, FREM2, FRRS1, FSTL1, FSTL3, FTH1, FUCA1, FUCA2, FURIN, FUT1, FUT4, FUT9, FZD1, FZD2, FZD3, FZD4, FZD6, FZD7, GAA, GABBR1, GABBR2, GABRA1, GABRA6, GABRP, GALC, GALNS, GALNT1, GALNT10, GALNT13, GALNT3, GALNT4, GALNT6, GANAB, GAPDH, GARIN6, GARRE1, GAS6, GASK1B, GBA1, GCNT1, GDE1, GDF15, GDPD5, GFRA1, GFRA3, GGCX, GGH, GGT1, GGT7, GID4, GIGYF2, GINM1, GLA, GLB1, GLB1L, GLCE, GLG1, GLMP, GLT8D1, GM2A, GNAS, GNPTAB, GNPTG, GNS, GOLIM4, GOLM1, GOLM2, GP2, GPAA1, GPC1, GPC4, GPNMB, GPR107, GPR108, GPR158, GPR180, GPR39, GPR87, GRIK2, GRIK3, GRM4, GRN, GTF2I, GUSB, GXYLT1, GXYLT2, H2AB1, H6PD, HEG1, HEXA, HEXB, HFE, HGSNAT, HJURP, HLA-A, HLA-B, HLA-C, HLA-DQA1, HLA-DQB2, HLA-DRA, HLA-DRB1, HLA-DRB5, HLA-E, HLA-F, HMCN1, HMGB1, HMGCR, HNRNPH1, HNRNPK, HP, HPSE, HPX, HS2ST1, HS6ST1, HS6ST2, HS6ST3, HSP90AB1, HSP90B1, HSPA13, HSPA8, HSPG2, HYAL2, HYOU1, ICAM1, ICAM5, ICOSLG, IDS, IDUA, IFNAR1, IFNAR2, IFNGR1, IGDCC3, IGF1R, IGF2R, IGFBP3, IGSF1, IGSF3, IGSF8, IGSF9, IGSF9B, IKBIP, IL10RB, IL13RA1, IL17RA, IL17RB, IL17RC, IL1RAP, IL22, IL27RA, IL4R, IL6R, IL6ST, ILF3, IMPG2, INHBB, INSR, INTS12, ITCH, ITFG1, ITGA1, ITGA2, ITGA3, ITGA5, ITGA6, ITGA7, ITGAV, ITGB1, ITGB2, ITGB4, ITGB5, ITGB6, ITGB8, ITM2B, IVNS1ABP, JAG1, JAG2, JAM2, JCHAIN, JKAMP, JMJD1C, KIAA0319, KIAA0319L, KIAA1210, KIAA1549, KIAA2013, KIF24, KIT, KITLG, KLK11, KLK12, KLK6, KLRG2, KREMEN1, L1CAM, LAMA3, LAMA5, LAMB1, LAMB2, LAMB3, LAMC1, LAMC2, LAMP1, LAMP2, LAMP3, LARGE1, LARGE2, LCAT, LCN2, LDLR, LEMD2, LEMD3, LFNG, LGALS3BP, LGMN, LGR4, LHX1, LIFR, LINGO1, LINGO3, LIPA, LIPH, LMAN2, LMAN2L, LMBRD1, LMF2, LMLN, LMOD2, LNPEP, LOX, LOXL2, LRFN1, LRFN3, LRIF1, LRIG1, LRIG2, LRIG3, LRP1, LRP10, LRP11, LRP12, LRP1B, LRP3, LRP4, LRP5, LRP6, LRP8, LRPAP1, LRRC15, LRRC24, LRRC4B, LRRC7, LRRC8A, LRRC8B, LRRC8E, LRRTM3, LSS, LTBP1, LTBP2, LTBP3, LTBP4, LTBR, LTF, LUM, LYPD3, LYPD6B, M6PR, MAGT1, MAN1A1, MAN2A1, MAN2A2, MAN2B1, MAN2B2, MANBA, MAP1B, MAP2K1, MAP3K19, MAVS, MBTPS1, MBTPS2, MCOLN1, MED14, MEGF6, MEGF8, MEGF9, MELTF, MET, METTL9, MFAP3L, MFAP4, MFGE8, MFSD6, MFSD8, MGAT3, MGAT4B, MGAT5, MIA3, MICA, MICB, MINPP1, MME, MMP13, MMP15, MMP16, MOGS, MPZL1, MPZL2, MPZL3, MR1, MRC2, MSH2, MST1R, MUC15, MUC16, MUC5AC, MUC5B, MYL1, MYORG, NAAA, NAALADL2, NABP2, NAGA, NAGLU, NAGPA, NBL1, NCAM1, NCAM2, NCEH1, NCKAP1, NCLN, NCOA3, NCR3LG1, NCSTN, NDST1, NDST2, NECTIN1, NECTIN2, NECTIN4, NEGR1, NEK5, NEMP1, NEO1, NEU1, NFASC, NFE2L3, NFKB1, NHLRC3, NID2, NIT1, NMB, NOL8, NOMO3, NOTCH1, NOTCH2, NOTCH3, NPAS3, NPC1, NPTN, NPTXR, NRCAM, NRP1, NSUN2, NSUN7, NT5E, NTN4, NTSR1, NUDT9, NUP210, NUP214, NUP62, NUP98, NXPE3, NXPH4, OCIAD1, OGDH, OGFOD3, OLFM1, OLFM2, OLFM4, OLFML2A, OLFML3, OR51D1, OS9, OSMR, OSTM1, P2RX4, P2RY14, P3H1, P3H3, P3H4, P4HA1, P4HA2, P4HTM, PA2G4, PACC1, PAK2, PAN3, PANX1, PBXIP1, PCDH1, PCDH15, PCDH19, PCDH7, PCDH9, PCDHA11, PCDHA13, PCDHA6, PCDHAC2, PCDHB14, PCDHB3, PCDHB5, PCDHGB1, PCDHGB4, PCDHGB5, PCDHGC3, PCSK2, PCSK6, PCSK7, PCYOX1, PDGFRL, PDLIM5, PEMT, PEX14, PGAM5, PGAP1, PGAP3, PGAP6, PHB1, PHF12, PIEZO1, PIGG, PIGN, PIGO, PIGS, PIGT, PIGX, PIK3IP1, PIP, PKD1, PKD2, PKP2, PLA2G10, PLA2G15, PLAT, PLAUR, PLBD1, PLBD2, PLD3, PLOD1, PLOD2, PLOD3, PLPP1, PLPP2, PLPP3, PLXDC2, PLXNA1, PLXNA2, PLXNA3, PLXNB1, PLXNB2, PLXNB3, PLXND1, PMEPA1, PODXL, PODXL2, POFUT1, POFUT2, POFUT3, POFUT4, POGLUT1, POGLUT2, POGLUT3, POMGNT2, POMK, POMT1, POMT2, PON2, PPIA, PPIB, PPIC, PPID, PPM1L, PPP1R12B, PPP1R3A, PPT1, PPT2, PRCP, PREX1, PRKCSH, PRKD3, PRLR, PRNP, PROCR, PROM2, PRSS22, PRSS23, PRSS8, PRTG, PSAP, PSAPL1, PSG1, PSG4, PSG5, PSG9, PTBP1, PTGFRN, PTK7, PTPRF, PTPRG, PTPRH, PTPRJ, PTPRK, PTPRS, PTPRU, PTPRZ1, PTTG1IP, PUM1, PUM2, PVR, PXDN, PXYLP1, PYGB, QPCT, QSOX1, QSOX2, RAET1G, RAET1L, RAMP3, RBBP4, RBBP7, RCN1, RDH11, RDH14, RECK, RET, RFNG, RGMB, RHBDF1, RHBDF2, RNASET2, RNF122, RNF13, RNF130, RNF149, RNF43, ROBO1, RPN1, RPN2, RTN4R, RTN4RL1, RTN4RL2, RXYLT1, SCAF8, SCAP, SCARA3, SCARA5, SCARB1, SCARB2, SCMH1, SCN1B, SCNN1A, SCNN1B, SCPEP1, SCUBE2, SDK1, SDK2, SECISBP2L, SEL1L, SEL1L3, SELENON, SELL, SEMA3A, SEMA3B, SEMA3C, SEMA3E, SEMA3F, SEMA4A, SEMA4B, SEMA4C, SEMA4D, SEMA4F, SEMA5A, SEMA7A, SERINC3, SERPINA1, SERPINA3, SERPINA5, SERPINF1, SERPINH1, SEZ6L2, SGCB, SGCE, SGSH, SHH, SHISA9, SIAE, SIDT1, SIDT2, SIGIRR, SIL1, SIRPA, SLAIN2, SLC11A2, SLC12A2, SLC12A4, SLC12A5, SLC12A6, SLC12A7, SLC12A9, SLC14A1, SLC15A1, SLC15A4, SLC1A1, SLC1A2, SLC1A5, SLC22A17, SLC22A5, SLC24A1, SLC24A3, SLC26A2, SLC26A6, SLC28A3, SLC29A1, SLC2A1, SLC2A13, SLC2A4, SLC35A5, SLC36A4, SLC37A1, SLC37A3, SLC38A1, SLC38A6, SLC39A10, SLC39A14, SLC39A6, SLC39A8, SLC3A1, SLC3A2, SLC44A1, SLC44A2, SLC44A5, SLC45A4, SLC46A1, SLC4A10, SLC4A7, SLC4A8, SLC5A3, SLC5A5, SLC6A14, SLC6A6, SLC6A8, SLC7A1, SLC7A2, SLC8B1, SLC9A1, SLC9A6, SLC9A7, SLC9D1, SLCO3A1, SLCO4A1, SLCO4C1, SLITRK4, SLITRK6, SMC2, SMN1, SMPD1, SMPDL3A, SMPDL3B, SNED1, SORCS1, SORCS2, SORL1, SORT1, SOX2, SOX9, SP100, SP2, SPATA16, SPCS3, SPINK5, SPINT1, SPINT2, SPPL2A, SPPL2B, SPRING1, SRPRA, SSH2, SSR1, SSR2, ST14, ST3GAL1, ST3GAL2, ST3GAL4, ST3GAL5, ST3GAL6, ST6GALNAC2, ST6GALNAC4, ST6GALNAC6, ST8SIA4, ST8SIA6, STAB2, STC1, STC2, STIM1, STOM, STS, STT3A, STT3B, SUCO, SULF1, SULF2, SULT2A1, SULT2B1, SUMF1, SUMF2, SUN1, SUN2, SUSD1, SUSD2, SYPL1, SYTL2, SZRD1, TACSTD2, TAF1, TANC2, TAPBP, TBL1XR1, TBL2, TCTN1, TCTN2, TCTN3, TENM2, TENM4, TET2, TFPI, TFPI2, TFRC, TGFB1, TGFB2, TGFB3, TGFBR2, TGFBR3, TGOLN2, THADA, THBD, THBS1, THBS3, THRAP3, THSD4, TICAM2, TIMP1, TKT, TLE1, TLE3, TLE4, TLR2, TM2D1, TM2D3, TM9SF1, TM9SF3, TMC7, TMED4, TMED9, TMEM106C, TMEM131, TMEM131L, TMEM132A, TMEM161A, TMEM178B, TMEM179B, TMEM181, TMEM184A, TMEM219, TMEM231, TMEM245, TMEM248, TMEM25, TMEM259, TMEM26, TMEM59, TMEM62, TMEM63A, TMEM63B, TMEM63C, TMEM64, TMEM87A, TMEM87B, TMEM9, TMPO, TMPRSS13, TMPRSS2, TMPRSS4, TMTC3, TMTC4, TMUB2, TMX3, TMX4, TNFRSF10A, TNFRSF10C, TNFRSF11A, TNFRSF11B, TNFRSF19, TNFRSF1A, TNFRSF21, TOR1A, TOR1AIP1, TOR1AIP2, TOR1B, TOR2A, TOR3A, TP53I13, TP63, TPBG, TPCN1, TPP1, TPST1, TPT1, TRAIP, TRAM2, TRIM13, TRIM28, TRPV4, TSKU, TSPAN1, TSPAN13, TSPAN15, TSPAN3, TSPAN31, TSPAN33, TSPAN9, TTC13, TTC17, TTYH3, TUBB, TUSC3, TWSG1, TXNDC11, TXNDC15, TXNDC16, TXNDC5, TYMP, TYRO3, TYRP1, UBAP2L, UBQLN1, UGGT1, UGGT2, UGT1A9, UGT2B15, UGT8, ULBP2, ULBP3, UNC5B, UNC5C, UPB1, UPK3BL1, UQCRC2, UST, VASN, VIPR1, VIPR2, VSIG10, VTN, VWA1, VWA7, WBP1, WDR54, WFDC2, WFS1, WNT11, WNT3A, WNT4, WNT7B, XRCC6, XRN1, YIPF3, YME1L1, ZFHX3, ZNF281, ZNF568, ZNF598, ZWILCH

Column: 41467_2018_4081_MOESM13_ESM.xlsx-Sheet1-Unnamed_1
Caption: cell classification66. In our experiment, 188 CD proteins were identified as N-glycoproteins (Supplementary Data **11**)  Supplementary Data 11
Genes (187): ABCB1, ABCG2, ACE, ADAM10, ADAM17, ADGRE2, ALCAM, ANPEP, ART4, ATP1B3, BCAM, BSG, BST1, BST2, CD101, CD109, CD14, CD151, CD164, CD177, CD1A, CD1B, CD1C, CD1D, CD1E, CD2, CD207, CD22, CD226, CD244, CD27, CD274, CD276, CD28, CD34, CD37, CD38, CD3D, CD3G, CD4, CD40, CD44, CD46, CD47, CD48, CD5, CD53, CD55, CD58, CD59, CD6, CD63, CD68, CD69, CD7, CD70, CD72, CD74, CD79A, CD79B, CD80, CD82, CD83, CD9, CD96, CDH1, CDH2, CDH5, CEACAM1, CEACAM5, CEACAM6, CR2, DDR2, DPP4, ENPEP, ENPP3, ENTPD1, EPCAM, ERBB2, EVI2B, F11R, F3, FAS, FGFR1, FGFR2, FGFR3, FGFR4, FLT3, FZD4, FZD9, GGT1, ICAM1, ICAM2, ICAM3, ICAM4, ICOSLG, IFNGR1, IGF1R, IGF2R, IGSF8, IL13RA1, IL17RA, IL18R1, IL2RG, IL4R, IL6R, IL6ST, IL9R, INSR, ITGA1, ITGA2, ITGA3, ITGA4, ITGA5, ITGA6, ITGAL, ITGAV, ITGB1, ITGB2, ITGB3, ITGB4, JAG1, JAM2, KIR3DL2, KIT, L1CAM, LAIR1, LAMP1, LAMP2, LAMP3, LEPR, LIFR, LRP1, LY9, MCAM, MELTF, MME, MRC2, MST1R, NCAM1, NECTIN1, NECTIN2, NECTIN3, NRP1, NT5E, PDGFRA, PECAM1, PLAUR, PLXNC1, PRNP, PROCR, PSG1, PTGFRN, PTPRC, PTPRJ, PVR, SCARB1, SCARB2, SELL, SELPLG, SEMA4D, SEMA7A, SIGLEC6, SIRPA, SIRPB1, SIRPG, SLAMF6, SLC3A2, SLC44A1, SPN, TFRC, THBD, THY1, TLR2, TLR3, TLR6, TLR9, TNFRSF10A, TNFRSF10C, TNFRSF11A, TNFRSF14, TNFRSF1A, TNFRSF21, TNFRSF4, TNFRSF8, TNFRSF9, TSPAN7

Column: 41467_2018_4081_MOESM13_ESM.xlsx-Sheet1-Unnamed_2
Caption: cell classification66. In our experiment, 188 CD proteins were identified as N-glycoproteins (Supplementary Data **11**)  Supplementary Data 11
Genes (165): ABCB1, ABCG2, ACE, ADAM10, ADGRE2, ALCAM, ANPEP, ART4, ATP1B3, BCAM, BSG, BST1, BST2, CD101, CD109, CD14, CD151, CD164, CD177, CD1B, CD1C, CD1D, CD1E, CD2, CD207, CD22, CD226, CD244, CD27, CD274, CD276, CD28, CD34, CD37, CD38, CD4, CD40, CD44, CD46, CD47, CD48, CD5, CD53, CD55, CD58, CD59, CD6, CD63, CD68, CD69, CD7, CD70, CD72, CD74, CD80, CD82, CD83, CD9, CD96, CDH1, CDH2, CDH5, CEACAM5, CEACAM6, CR2, DPP4, ENPEP, ENPP3, ENTPD1, EVI2B, F11R, F3, FAS, FGFR1, FGFR2, FGFR3, FGFR4, FLT3, FZD4, FZD9, GGT1, ICAM1, ICAM2, ICAM3, ICAM4, ICOSLG, IFNGR1, IGF1R, IGF2R, IGSF8, IL17RA, IL18R1, IL2RG, IL4R, IL6R, IL6ST, IL9R, INSR, ITGA1, ITGA5, ITGA6, ITGAV, ITGB1, ITGB2, ITGB3, ITGB4, JAG1, JAM2, KIT, L1CAM, LAIR1, LAMP1, LAMP2, LAMP3, LEPR, LIFR, LRP1, LY9, MCAM, MELTF, MME, MRC2, MST1R, NCAM1, NECTIN1, NECTIN2, NECTIN3, NRP1, NT5E, PECAM1, PLAUR, PLXNC1, PRNP, PTGFRN, PTPRC, PTPRJ, PVR, SCARB1, SCARB2, SELPLG, SEMA4D, SEMA7A, SIGLEC6, SIRPB1, SIRPG, SLAMF6, SLC44A1, SPN, TFRC, THBD, THY1, TLR2, TLR3, TLR6, TLR9, TNFRSF10A, TNFRSF10C, TNFRSF11A, TNFRSF14, TNFRSF1A, TNFRSF21, TNFRSF4, TNFRSF8, TNFRSF9, TSPAN7

Column: 41467_2018_4081_MOESM8_ESM.xlsx-Sheet1-Unnamed_1; 41467_2018_4081_MOESM9_ESM.xlsx-Sheet1-Unnamed_1
Caption: Combining the results from the three human cell lines, we identified a total of 4**6**  Supplementary Data 6
Genes (1871): A2ML1, A4GALT, AARS1, ABCA1, ABCA12, ABCA2, ABCA3, ABCA5, ABCA7, ABCA8, ABCB1, ABCB6, ABCC1, ABCC4, ABCD3, ABCG2, ABHD10, ABHD12, ABHD14A, ABI3BP, ACAN, ACE, ACE2, ACHE, ACKR3, ACLY, ACP2, ACP3, ACVR1, ACVR2A, ACVR2B, ADA2, ADAM10, ADAM11, ADAM15, ADAM17, ADAM21, ADAM22, ADAM23, ADAM29, ADAM9, ADAMTS1, ADAMTS10, ADAMTS12, ADAMTS15, ADAMTS19, ADAMTS2, ADAMTS3, ADAMTS7, ADAMTSL4, ADCYAP1R1, ADGRA2, ADGRA3, ADGRB2, ADGRB3, ADGRE2, ADGRF4, ADGRG1, ADGRG2, ADGRG6, ADGRL1, ADGRL2, ADGRL3, ADGRV1, ADORA1, ADPRM, ADRA2C, AEBP1, AFG2A, AGFG1, AGPAT1, AGRN, AGTR1, AKAP1, ALCAM, ALG12, ALG9, ALMS1, ALPL, AMIGO1, AMIGO2, AMIGO3, ANGPTL2, ANGPTL4, ANGPTL7, ANKRD17, ANO5, ANO6, ANO9, ANPEP, ANTXR1, AOAH, AP2A2, APCDD1, APLP1, APLP2, APMAP, APOD, APP, AQR, AREG, ARFGAP3, ARHGAP17, ARHGEF6, ARID1A, ARID1B, ARMCX3, ARMH4, ARSB, ARSD, ARSJ, ARSK, ARSL, ART4, ASAH1, ASIC1, ASPH, ASTN1, ASTN2, ATAD1, ATF6, ATF6B, ATG9A, ATP1B1, ATP1B2, ATP1B3, ATP6AP1, ATP6V0A1, ATP6V0A2, ATP6V0E1, ATRAID, ATRN, ATRNL1, ATXN2, ATXN7, ATXN7L3, AZGP1, B3GALNT1, B3GALNT2, B3GAT1, B3GLCT, B3GNT2, B3GNT4, B3GNT5, B4GALNT1, B4GALNT3, B4GALNT4, B4GALT2, B4GALT3, B4GALT4, B4GALT5, B4GALT6, B4GALT7, BACE1, BACE2, BAMBI, BARD1, BAZ2A, BCAM, BCHE, BGN, BMI1, BMP1, BMP2, BMP7, BMP8B, BMPER, BMPR2, BOLA1, BPIFB1, BPNT2, BRCA1, BRD8, BSCL2, BSG, BST1, BST2, BTD, BTN2A1, BTN2A2, BTN3A3, C11orf24, C18orf54, C19orf38, C1GALT1C1, C1QTNF1, C1QTNF6, C1RL, C1orf159, C3, C6orf89, CA11, CA12, CABLES1, CABS1, CACHD1, CACNA1C, CACNA1H, CACNA2D1, CACNA2D2, CADM1, CADM2, CADM4, CALCR, CALCRL, CALR, CALU, CANT1, CASD1, CCDC126, CCDC134, CCDC181, CCSER1, CD101, CD109, CD14, CD151, CD164, CD164L2, CD177, CD1A, CD1B, CD1C, CD1D, CD1E, CD2, CD207, CD22, CD226, CD244, CD27, CD274, CD276, CD28, CD34, CD37, CD38, CD3D, CD3G, CD4, CD40, CD44, CD46, CD47, CD48, CD5, CD53, CD55, CD58, CD59, CD6, CD63, CD68, CD69, CD7, CD70, CD72, CD74, CD79A, CD79B, CD80, CD82, CD83, CD9, CD96, CDC50A, CDC50B, CDC5L, CDH1, CDH10, CDH11, CDH12, CDH13, CDH15, CDH18, CDH2, CDH23, CDH3, CDH4, CDH5, CDH7, CDHR1, CDKN2AIP, CDNF, CDON, CDS2, CEACAM1, CEACAM19, CEACAM5, CEACAM6, CELF4, CELSR1, CELSR2, CELSR3, CEMIP, CEMIP2, CEP170, CEP85, CERCAM, CERS2, CERS5, CERS6, CES3, CFB, CHPF, CHPF2, CHRD, CHRDL1, CHRNA3, CHRNA5, CHST1, CHST10, CHST11, CHST12, CHST13, CHST14, CHST15, CHST2, CHST3, CHST6, CHST7, CHST9, CHSY1, CHSY3, CILP2, CIT, CLCA2, CLCN2, CLCN3, CLCN5, CLDN12, CLDND1, CLIC1, CLMP, CLN3, CLN5, CLPTM1, CLPTM1L, CLSTN2, CLSTN3, CLU, CNN2, CNN3, CNNM1, CNNM2, CNNM3, CNNM4, CNOT2, CNOT3, CNPY3, CNR2, CNTFR, CNTN1, CNTNAP1, CNTNAP3B, COCH, COL11A1, COL12A1, COL14A1, COL18A1, COL1A1, COL21A1, COL24A1, COL26A1, COL2A1, COL4A2, COL4A5, COL5A1, COL5A2, COL6A1, COL6A2, COL6A3, COL6A6, COLEC12, COLGALT1, COLGALT2, COX6A1, CP, CPD, CPE, CPM, CPQ, CPVL, CPXM1, CR2, CRB1, CREB3, CREB3L2, CREG1, CRELD1, CRELD2, CRHR1, CRIM1, CRLF1, CRTAP, CSF1, CSGALNACT2, CSNK2A1, CSPG4, CSPG5, CST7, CTBS, CTRL, CTSA, CTSB, CTSC, CTSF, CTSH, CTSL, CTSV, CTSW, CTSZ, CXADR, CXCL16, CYB5R3, DACH2, DAG1, DCAF8, DCBLD1, DCBLD2, DCHS1, DCHS2, DCLRE1A, DCN, DCP1B, DDR2, DDX41, DECR2, DGCR2, DHODH, DIPK1A, DISP1, DISP2, DKK3, DLD, DLL1, DLL4, DNAJB1, DNAJB11, DNASE1L1, DNASE2, DNER, DOCK8, DPAGT1, DPEP2, DPP10, DPP3, DPP4, DPP7, DPY19L3, DPY19L4, DRAXIN, DRC7, DRD1, DSC2, DSE, DSG2, DSPP, DST, DTWD1, ECE1, ECEL1, EDA2R, EDEM1, EDEM3, EDIL3, EDNRA, EEF1A1, EEF1A2, EFCAB14, EFNA1, EFNA2, EFNA3, EFNA4, EFNA5, EFNB1, EFNB2, EFNB3, EFR3A, EGFLAM, EGFR, EHMT1, EIF2AK3, EIF3F, EIF3L, ELAPOR1, ELAPOR2, ELAVL4, ELFN1, ELFN2, ELOC, ELP2, EMB, EMC1, EMC10, EMD, EMID1, EMILIN1, EMILIN2, EMILIN3, EML3, EML4, EMP3, ENDOD1, ENPEP, ENPP1, ENPP3, ENPP4, ENPP5, ENPP6, ENTPD1, ENTPD2, ENTPD5, ENTPD7, ENTPD8, EOGT, EPAS1, EPB41L4A, EPC1, EPCAM, EPHA1, EPHA2, EPHA3, EPHA4, EPHA5, EPHA8, EPHB1, EPHB2, EPHB3, EPHB4, EPHB6, EPN2, EPS15L1, EQTN, ERAP1, ERAP2, ERBB2, ERBB3, ERBB4, ERFE, ERGIC2, ERGIC3, ERLEC1, ERLIN2, ERMP1, ERN1, ERO1A, ERO1B, ERV3-1, ERVMER34-1, ESAM, EVI2A, EVI2B, EXOC4, EXT1, EXT2, EXTL2, EXTL3, F11R, F3, F5, FAM171A1, FAM171A2, FAM171B, FAM174A, FAM20B, FAM20C, FAM217A, FAM234A, FAM234B, FARP1, FAS, FAT1, FAT3, FAT4, FBLN1, FBLN2, FBLN5, FBLN7, FBN1, FBN2, FCGRT, FEM1B, FGFR1, FGFR2, FGFR3, FGFR4, FGFRL1, FGL2, FICD, FJX1, FKBP10, FKBP14, FKBP7, FKBP9, FKRP, FKTN, FLNA, FLRT1, FLRT3, FLT1, FLT3, FLT4, FMOD, FN1, FNDC10, FOLR1, FOXJ3, FOXK2, FOXRED2, FRAS1, FREM2, FRRS1, FRS2, FST, FSTL1, FSTL3, FSTL4, FTH1, FUCA1, FUCA2, FURIN, FUT1, FUT4, FUT9, FZD1, FZD2, FZD3, FZD4, FZD5, FZD6, FZD7, FZD8, FZD9, GAA, GABBR1, GABBR2, GABRA1, GABRA6, GABRD, GABRP, GAL3ST1, GALC, GALNS, GALNT1, GALNT10, GALNT13, GALNT3, GALNT4, GALNT5, GALNT6, GALNTL6, GANAB, GAPDH, GARIN6, GARRE1, GAS1, GAS6, GASK1A, GASK1B, GBA1, GCNT1, GCNT2, GCNT4, GDE1, GDF15, GDPD5, GFRA1, GFRA2, GFRA3, GGCX, GGH, GGT1, GGT7, GID4, GIGYF2, GINM1, GJB4, GLA, GLB1, GLB1L, GLB1L3, GLCE, GLG1, GLMP, GLRB, GLT8D1, GLT8D2, GM2A, GNAS, GNPTAB, GNPTG, GNS, GOLGA5, GOLIM4, GOLM1, GOLM2, GP2, GPAA1, GPC1, GPC3, GPC4, GPC5, GPLD1, GPM6B, GPNMB, GPR107, GPR108, GPR155, GPR158, GPR174, GPR180, GPR20, GPR37, GPR39, GPR87, GPRC5B, GRID1, GRID2, GRIK2, GRIK3, GRM4, GRN, GTF2I, GUSB, GXYLT1, GXYLT2, GZMA, H2AB1, H6PD, HEG1, HEXA, HEXB, HEXIM2, HFE, HGSNAT, HHIP, HJURP, HLA-A, HLA-B, HLA-C, HLA-DMB, HLA-DPA1, HLA-DQA1, HLA-DQB2, HLA-DRA, HLA-DRB1, HLA-DRB5, HLA-E, HLA-F, HMBOX1, HMCN1, HMGB1, HMGCR, HNRNPH1, HNRNPK, HP, HP1BP3, HPSE, HPX, HS2ST1, HS6ST1, HS6ST2, HS6ST3, HSP90AA1, HSP90AB1, HSP90B1, HSPA13, HSPA8, HSPG2, HYAL2, HYCC1, HYOU1, ICAM1, ICAM2, ICAM3, ICAM4, ICAM5, ICOSLG, IDS, IDUA, IFNAR1, IFNAR2, IFNGR1, IGBP1, IGDCC3, IGDCC4, IGF1R, IGF2R, IGFBP3, IGFBPL1, IGLON5, IGSF1, IGSF21, IGSF3, IGSF8, IGSF9, IGSF9B, IKBIP, IKZF3, IL10RB, IL11RA, IL13RA1, IL17RA, IL17RB, IL17RC, IL17RD, IL18BP, IL18R1, IL1RAP, IL1RAPL1, IL22, IL27RA, IL2RG, IL4R, IL6R, IL6ST, IL9R, ILDR2, ILF3, IMPG2, INHBB, INHBE, INSR, INTS12, IPO5, IRF2BP2, ISM2, ITCH, ITFG1, ITGA1, ITGA2, ITGA3, ITGA4, ITGA5, ITGA6, ITGA7, ITGA8, ITGA9, ITGAL, ITGAV, ITGB1, ITGB2, ITGB3, ITGB4, ITGB5, ITGB6, ITGB7, ITGB8, ITIH5, ITM2B, ITPR1, IVNS1ABP, JADE2, JAG1, JAG2, JAM2, JAM3, JCHAIN, JKAMP, JMJD1C, JMJD8, JPH1, JPT1, KCNA3, KCNC1, KCNH2, KCNMB4, KHSRP, KIAA0319, KIAA0319L, KIAA1210, KIAA1549, KIAA1549L, KIAA2013, KIF24, KIR3DL2, KIRREL1, KIRREL2, KIT, KITLG, KLK11, KLK12, KLK6, KLRG2, KREMEN1, KRTAP26-1, L1CAM, L2HGDH, LAIR1, LAMA1, LAMA2, LAMA3, LAMA4, LAMA5, LAMB1, LAMB2, LAMB3, LAMC1, LAMC2, LAMC3, LAMP1, LAMP2, LAMP3, LARGE1, LARGE2, LAT, LAYN, LCAT, LCN2, LCP2, LDLR, LDLRAD3, LEMD2, LEMD3, LEPR, LFNG, LGALS3BP, LGMN, LGR4, LGR5, LHCGR, LHX1, LIFR, LINGO1, LINGO3, LIPA, LIPH, LMAN2, LMAN2L, LMBRD1, LMF1, LMF2, LMLN, LMOD2, LNPEP, LOX, LOXHD1, LOXL2, LOXL3, LOXL4, LPAR3, LPL, LRFN1, LRFN3, LRFN4, LRIF1, LRIG1, LRIG2, LRIG3, LRP1, LRP10, LRP11, LRP12, LRP1B, LRP2, LRP3, LRP4, LRP5, LRP6, LRP8, LRPAP1, LRPPRC, LRRC15, LRRC24, LRRC32, LRRC38, LRRC4B, LRRC7, LRRC8A, LRRC8B, LRRC8C, LRRC8E, LRRN1, LRRN4CL, LRRTM2, LRRTM3, LSAMP, LSS, LTBP1, LTBP2, LTBP3, LTBP4, LTBR, LTF, LTK, LUM, LUZP2, LY9, LYPD3, LYPD6B, M6PR, MAGT1, MAN1A1, MAN2A1, MAN2A2, MAN2B1, MAN2B2, MANBA, MAP1B, MAP2K1, MAP3K19, MAP4K4, MASP1, MAST4, MAVS, MBP, MBTPS1, MBTPS2, MCAM, MCOLN1, MDGA1, MDGA2, MED14, MEGF10, MEGF6, MEGF8, MEGF9, MEIOB, MELTF, MERTK, MET, METTL21A, METTL2B, METTL9, MFAP3L, MFAP4, MFGE8, MFNG, MFSD6, MFSD8, MGAT2, MGAT3, MGAT4A, MGAT4B, MGAT5, MGAT5B, MIA3, MICA, MICAL1, MICB, MINPP1, MLXIP, MME, MMP13, MMP15, MMP16, MMS22L, MOGS, MOXD1, MPPE1, MPZL1, MPZL2, MPZL3, MR1, MRC2, MSH2, MSMO1, MST1R, MUC15, MUC16, MUC5AC, MUC5B, MXRA8, MYCBP2, MYL1, MYO7B, MYORG, MYRF, NAAA, NAALAD2, NAALADL2, NABP2, NAGA, NAGLU, NAGPA, NARS2, NBL1, NBN, NCAM1, NCAM2, NCEH1, NCKAP1, NCLN, NCOA3, NCOR2, NCR3LG1, NCSTN, NDST1, NDST2, NECTIN1, NECTIN2, NECTIN3, NECTIN4, NEGR1, NEK5, NELL1, NELL2, NEMP1, NEO1, NEU1, NFASC, NFE2L1, NFE2L3, NFIC, NFKB1, NHLRC3, NID2, NIPA1, NIPBL, NIT1, NLGN1, NMB, NOL8, NOMO3, NOP56, NOTCH1, NOTCH2, NOTCH3, NPAS3, NPC1, NPC2, NPTN, NPTX1, NPTX2, NPTXR, NRCAM, NRP1, NRP2, NRROS, NRXN2, NRXN3, NSUN2, NSUN7, NT5E, NTN3, NTN4, NTRK1, NTRK2, NTSR1, NUDCD1, NUDCD2, NUDT9, NUFIP2, NUP153, NUP210, NUP214, NUP50, NUP62, NUP98, NXPE3, NXPH4, OCA2, OCIAD1, OGDH, OGFOD3, OLFM1, OLFM2, OLFM4, OLFML2A, OLFML3, OR51D1, OR8B2, OS9, OSBPL6, OSMR, OSTM1, P2RX4, P2RX7, P2RY14, P2RY8, P3H1, P3H3, P3H4, P4HA1, P4HA2, P4HTM, PA2G4, PACC1, PAFAH1B1, PAK2, PAM, PAN3, PANX1, PBXIP1, PCDH1, PCDH11X, PCDH15, PCDH17, PCDH18, PCDH19, PCDH20, PCDH7, PCDH9, PCDHA11, PCDHA13, PCDHA6, PCDHAC2, PCDHB11, PCDHB14, PCDHB3, PCDHB5, PCDHGB1, PCDHGB4, PCDHGB5, PCDHGC3, PCSK2, PCSK5, PCSK6, PCSK7, PCYOX1, PCYOX1L, PDGFC, PDGFRA, PDGFRL, PDLIM5, PDXDC1, PECAM1, PEMT, PEX14, PFN1, PGAM5, PGAP1, PGAP3, PGAP6, PHB1, PHF12, PHF21A, PI16, PIEZO1, PIEZO2, PIGG, PIGN, PIGO, PIGS, PIGT, PIGX, PIK3IP1, PIK3R1, PILRA, PIN1, PIP, PKD1, PKD2, PKP2, PLA2G10, PLA2G15, PLAT, PLAUR, PLBD1, PLBD2, PLD3, PLOD1, PLOD2, PLOD3, PLPP1, PLPP2, PLPP3, PLTP, PLXDC2, PLXNA1, PLXNA2, PLXNA3, PLXNB1, PLXNB2, PLXNB3, PLXNC1, PLXND1, PMEPA1, PODXL, PODXL2, POFUT1, POFUT2, POFUT3, POFUT4, POGLUT1, POGLUT2, POGLUT3, POMGNT2, POMK, POMT1, POMT2, PON1, PON2, POPDC1, POTEA, PPIA, PPIB, PPIC, PPID, PPIG, PPM1L, PPP1R12B, PPP1R3A, PPT1, PPT2, PRC1, PRCP, PRDM6, PREX1, PRF1, PRKCSH, PRKD3, PRKRA, PRLR, PRNP, PROCR, PROM2, PRPF8, PRPSAP2, PRRC2C, PRSS22, PRSS23, PRSS35, PRSS8, PRTG, PSAP, PSAPL1, PSG1, PSG4, PSG5, PSG9, PTBP1, PTCH1, PTDSS2, PTGER3, PTGFRN, PTGS1, PTGS2, PTK7, PTPN14, PTPRA, PTPRC, PTPRD, PTPRF, PTPRG, PTPRH, PTPRJ, PTPRK, PTPRM, PTPRO, PTPRQ, PTPRS, PTPRU, PTPRZ1, PTTG1IP, PUM1, PUM2, PUS3, PVR, PXDN, PXYLP1, PYGB, PYGL, QPCT, QSER1, QSOX1, QSOX2, RAET1G, RAET1L, RAMP3, RB1, RBBP4, RBBP7, RBM12B, RBM14, RCC2, RCN1, RCOR3, RDH11, RDH14, RECK, RET, RFNG, RGL1, RGMA, RGMB, RGPD3, RHBDF1, RHBDF2, RNASE6, RNASEL, RNASET2, RNF122, RNF13, RNF130, RNF149, RNF168, RNF215, RNF43, ROBO1, ROR1, ROR2, RP1, RPL9, RPN1, RPN2, RPRD2, RRP1B, RTN4R, RTN4RL1, RTN4RL2, RUBCN, RXYLT1, S1PR3, SAXO6, SCAF11, SCAF8, SCAND3, SCAP, SCARA3, SCARA5, SCARB1, SCARB2, SCARF2, SCMH1, SCN1B, SCN4B, SCNN1A, SCNN1B, SCPEP1, SCUBE1, SCUBE2, SCUBE3, SDK1, SDK2, SECISBP2L, SEL1L, SEL1L3, SELENON, SELENOP, SELL, SELPLG, SEMA3A, SEMA3B, SEMA3C, SEMA3E, SEMA3F, SEMA4A, SEMA4B, SEMA4C, SEMA4D, SEMA4F, SEMA4G, SEMA5A, SEMA6A, SEMA7A, SERINC3, SERPINA1, SERPINA3, SERPINA5, SERPINB2, SERPINE2, SERPINF1, SERPING1, SERPINH1, SERPINI1, SEZ6L2, SGCB, SGCE, SGCZ, SGSH, SH3KBP1, SHH, SHISA9, SHISAL1, SHISAL2B, SIAE, SIDT1, SIDT2, SIGIRR, SIGLEC6, SIL1, SIRPA, SIRPB1, SIRPG, SKIC3, SLAIN2, SLAMF6, SLC11A2, SLC12A2, SLC12A4, SLC12A5, SLC12A6, SLC12A7, SLC12A9, SLC14A1, SLC15A1, SLC15A4, SLC17A5, SLC1A1, SLC1A2, SLC1A3, SLC1A4, SLC1A5, SLC22A17, SLC22A5, SLC23A2, SLC24A1, SLC24A3, SLC26A2, SLC26A6, SLC28A3, SLC29A1, SLC29A4, SLC2A1, SLC2A13, SLC2A4, SLC35A5, SLC36A4, SLC37A1, SLC37A3, SLC38A1, SLC38A6, SLC39A10, SLC39A14, SLC39A6, SLC39A8, SLC3A1, SLC3A2, SLC43A1, SLC43A3, SLC44A1, SLC44A2, SLC44A5, SLC45A4, SLC46A1, SLC4A10, SLC4A7, SLC4A8, SLC5A3, SLC5A5, SLC60A1, SLC6A11, SLC6A14, SLC6A15, SLC6A6, SLC6A8, SLC7A1, SLC7A2, SLC8B1, SLC9A1, SLC9A6, SLC9A7, SLC9D1, SLCO3A1, SLCO4A1, SLCO4C1, SLCO5A1, SLIT1, SLIT2, SLIT3, SLITRK3, SLITRK4, SLITRK5, SLITRK6, SMARCC1, SMC2, SMC6, SMN1, SMO, SMPD1, SMPDL3A, SMPDL3B, SNED1, SOD1, SOD2, SORCS1, SORCS2, SORL1, SORT1, SOX2, SOX9, SP100, SP2, SPARC, SPATA16, SPCS3, SPINK2, SPINK5, SPINT1, SPINT2, SPN, SPOCK2, SPOCK3, SPON1, SPPL2A, SPPL2B, SPRING1, SRC, SRPRA, SRSF3, SSH2, SSR1, SSR2, ST14, ST3GAL1, ST3GAL2, ST3GAL3, ST3GAL4, ST3GAL5, ST3GAL6, ST6GALNAC2, ST6GALNAC3, ST6GALNAC4, ST6GALNAC6, ST8SIA4, ST8SIA6, STAB2, STC1, STC2, STIM1, STOM, STS, STT3A, STT3B, SUCO, SULF1, SULF2, SULT2A1, SULT2B1, SUMF1, SUMF2, SUN1, SUN2, SUSD1, SUSD2, SUSD5, SV2A, SVEP1, SYPL1, SYTL2, SZRD1, TACO1, TACSTD2, TAF1, TANC2, TAPBP, TBC1D4, TBL1XR1, TBL2, TCF12, TCTN1, TCTN2, TCTN3, TECTA, TENM2, TENM3, TENM4, TET2, TFPI, TFPI2, TFRC, TG, TGFB1, TGFB2, TGFB3, TGFBR2, TGFBR3, TGOLN2, THADA, THBD, THBS1, THBS3, THRAP3, THSD1, THSD4, THSD7A, THY1, TICAM2, TIMP1, TKT, TLE1, TLE3, TLE4, TLL1, TLL2, TLR2, TLR3, TLR6, TLR7, TLR9, TM2D1, TM2D3, TM9SF1, TM9SF3, TMC7, TMED4, TMED9, TMEFF1, TMEM106B, TMEM106C, TMEM108, TMEM130, TMEM131, TMEM131L, TMEM132A, TMEM132E, TMEM161A, TMEM178B, TMEM179B, TMEM181, TMEM184A, TMEM219, TMEM231, TMEM245, TMEM248, TMEM25, TMEM255A, TMEM259, TMEM26, TMEM59, TMEM62, TMEM63A, TMEM63B, TMEM63C, TMEM64, TMEM67, TMEM87A, TMEM87B, TMEM9, TMIGD2, TMPO, TMPRSS13, TMPRSS2, TMPRSS4, TMTC3, TMTC4, TMUB1, TMUB2, TMX3, TMX4, TNC, TNFRSF10A, TNFRSF10C, TNFRSF11A, TNFRSF11B, TNFRSF14, TNFRSF19, TNFRSF1A, TNFRSF21, TNFRSF4, TNFRSF8, TNFRSF9, TOPBP1, TOR1A, TOR1AIP1, TOR1AIP2, TOR1B, TOR2A, TOR3A, TP53I13, TP63, TPBG, TPCN1, TPP1, TPST1, TPST2, TPT1, TRAIP, TRAM2, TRAT1, TRHDE, TRIM13, TRIM28, TRIP12, TRPM2, TRPV4, TSHR, TSKU, TSPAN1, TSPAN13, TSPAN14, TSPAN15, TSPAN17, TSPAN2, TSPAN3, TSPAN31, TSPAN33, TSPAN4, TSPAN7, TSPAN9, TTC13, TTC17, TTC6, TTYH3, TUBA1B, TUBB, TUBB4A, TUBB8, TUSC3, TWSG1, TXNDC11, TXNDC15, TXNDC16, TXNDC5, TYMP, TYR, TYRO3, TYRP1, U2SURP, UBAP2L, UBQLN1, UBXN4, UGGT1, UGGT2, UGT1A9, UGT2B15, UGT3A2, UGT8, ULBP2, ULBP3, UNC5A, UNC5B, UNC5C, UPB1, UPK3BL1, UQCRC2, UST, VAMP5, VASN, VCAN, VEGFC, VIM, VIPR1, VIPR2, VLDLR, VMP1, VPS37B, VSIG10, VSIR, VSTM4, VTN, VWA1, VWA7, VWDE, WAPL, WBP1, WDR54, WDTC1, WFDC2, WFS1, WNT10B, WNT11, WNT2B, WNT3A, WNT4, WNT5A, WNT5B, WNT6, WNT7B, XAF1, XRCC6, XRN1, YIPF3, YME1L1, YTHDF3, ZAP70, ZC3HAV1, ZFHX3, ZFR, ZMYM3, ZNF207, ZNF281, ZNF326, ZNF519, ZNF568, ZNF598, ZNF608, ZNF841, ZWILCH
